Gene lists read by software from the paper's tables and supplementary files (Rummagene). Names were converted to human gene symbols, whatever the organism studied; row order is not kept.

Genes (9): CHEK2, EXO1, FANCC, MSH6, NEIL1, NUDT1, POLB, POLE, POLM
Column: 41467_2018_4052_MOESM4_ESM.xlsx-all_knockout_indel_tab-Gene; 41467_2018_4052_MOESM4_ESM.xlsx-all_knockout_indel_tab-knockout; 41467_2018_4052_MOESM4_ESM.xlsx-Sheet1-Knockout; 41467_2018_4052_MOESM5_ESM.xlsx-Sheet1-Query_Gene; 41467_2018_4052_MOESM9_ESM.xlsx-samples-Knockout; and 1 more
Caption: Each parental clone and subclone was successfully sequenced to ~**1**  Supplementary Data 1

Paper: PMC5931590
